Paper: PMC5154820
Source: Rummagene, which extracts columns of genes from supplementary tables. Genes are given as human symbols even where the study used another organism, and not in the table's order.

Column: v1.xml-Table_2-Transcript
Genes (10): MMP3, MMP1, SCX, MMP13, TNC, DCN, COL1A2, COL3A1, GAPDH, COMP
